Source: Rummagene, which extracts columns of genes from supplementary tables. Genes are given as human symbols even where the study used another organism, and not in the table's order.

Genes (10): CD44 ITGB1 IL1B ALCAM CD8A CD14 MMP13 POU5F1 CD4 GAPDH
Column: SCI2018-7162084.nxml--Gene
Caption: manufacturer. The sequences of primers which were used in the reactions are listed in **Table 1**  Sequences of primers used for RT-PCRGAPDHCD29CD44CD166CD4CD8CD14IL-1βTNF-αMMP-1MMP-13Oct-4NanogCollagen IIAggrecan

Paper: PMC6218728
